Gene lists read by software from the paper's tables and supplementary files (Rummagene). Names were converted to human gene symbols, whatever the organism studied; row order is not kept.

Genes (76): ABRAXAS1, ATM, ATR, BABAM2, BAP1, BARD1, BLM, BRCA1, BRCA2, BRCC3, BRIP1, CDH4, CDK12, CHEK1, CHEK2, DCLRE1C, DDB1, ERCC1, ERCC2, ERCC3, ERCC4, ERCC5, ERCC6, FANCA, FANCB, FANCC, FANCD2, FANCE, FANCF, FANCG, FANCI, FANCL, FANCM, GEN1, HELQ, ID4, KMT2C, KMT2D, LIG4, MLH1, MRE11, MSH2, MSH6, NBN, NEIL1, PALB2, PARP1, PAXIP1, PIK3CA, PMS2, POLD1, POLE, POLQ, PPM1D, PRKDC, PTEN, RAD50, RAD51B, RAD51C, RAD51D, RBBP8, RECQL, RIF1, RINT1, SLX4, SMARCA4, TP53, TP53BP1, USP28, WRN, XPA, XPC, XRCC2, XRCC3, XRCC4, XRCC6
Column: 41467_2018_5564_MOESM9_ESM.xlsx-Supplementary_Data_6-Supplementary_Data_6_List_of_genes_analysed_by_BROCA_v6_assay
Caption: Supplementary Data 6

Paper: PMC6162272
